Paper: PMC6470208 (part 1 of 8)
Gene lists read by software from the paper's tables and supplementary files (Rummagene). Names were converted to human gene symbols, whatever the organism studied; row order is not kept.

Column: 41598_2019_42485_MOESM3_ESM.xlsx-Table_S5_xlsx-Summary_of_DEGs_for_all_tissues_obtained_from_GEO_database
Caption: (http://www.informatics.jax.org/downloads/reports/index.html). More detailed information on these homologous genes can be found in Supplementary Dataset **3**  Dataset 2
Genes (906): BTNL9 VWF TMSB4X TNFAIP2 RASGRP3 FBF1 MMRN2 MYL9 COL14A1 NAALAD2 DNAJB1 STAT3 MYO1E RELL1 CIBAR1 IL7R CCDC152 PON1 BCAT1 CYP2R1 PLXNC1 IFRD1 ABCG2 MRC2 TRMT2B LY86 ESAM VCAN TNFAIP6 RENBP MYO1B RBPJ CSRNP1 ASPN THEMIS2 LTF ZKSCAN8 LAT2 C1GALT1C1 LURAP1L IL4R CXCL9 HACD4 PIP4K2A ADGRG6 PRUNE2 KCNK6 NKAIN4 ARAP3 SLC7A11 NCEH1 GASK1B TNIP3 ZNRF1 NTN4 CCNL1 GDF10 RNF144B NKG7 UAP1L1 NR4A3 CCND1 CPXM2 RAB15 COTL1 SLC2A3 LFNG CPXM1 WIPF1 VEGFA OLFML3 CD300LD LSS HOXC6 ADRB2 APOD FCER1G ATP2B4 CEBPB EIF2AK2 CYYR1 PRG4 TIPARP PNPT1 SMPD3 ANTXR1 LGI2 SAMD9L EPDR1 RANBP17 ZYX TMEM54 GAS6 SPI1 ENC1 DPYSL2 CD93 GADD45A LY6S PM20D1 CAMK1D EFHD1 ARHGAP25 SLC38A3 GARIN1A CSF1R THBS1 COX7A1 IER2 RSAD2 TMEM204 SDE2 GIMAP4 TEC FLT1 TNFSF10 DARS1 A4GALT IRF5 CCRL2 CIMAP1C ZFAND5 ABLIM3 BIRC3 GUCY1A1 CD200 SCRN1 C1QB ALPK1 CD180 NFKBIA IFI30 IER5 ADGRG1 VIT CYBB ALDH1A3 HCLS1 BCAM MPEG1 PLA1A PHLDA1 HDAC9 CCL2 STARD8 RASSF4 POLG2 TRA2A CD177 GUCY1A2 PDLIM1 PKIA GYPA RND3 MAP3K6 KLHL13 CEMIP2 CTSS TPPP3 PDE7B IRS2 PMP2 KCNT2 RARB CASP1 SDC4 PITPNC1 PENK FAM43A NEURL3 FLACC1 TUBB6 LTBP4 CYTL1 PPP2R5B PKHD1L1 MRPL38 SLC25A19 VAMP7 CLEC4D CASP4 NIBAN1 FBXO30 RHOJ TNFRSF1B CDKL4 SERPINE1 REL GRIA3 CCN2 SMAGP LAPTM5 TSPAN2 KLHL6 MAFF SFRP1 NIFK EYA4 HAPLN3 PLEKHH2 FLNB CLEC14A IFITM3 SLC40A1 SLC2A1 PLEK BCL3 CNN2 GARIN4 NOVA1 HEG1 HOXC10 LRRC32 DTX3 SFRP2 RELN EMP3 CCL24 ACE RHAG FOSB EHD4 IGF2BP2 ELL ANO1 NCF1 ITPKC ZC3H12A NRP2 LITAF PMEPA1 LRRN4 CTNNA3 SORBS2 PLA2G4A TRPV2 MMRN1 PDGFRB EMILIN2 MS4A1 DXO BTG2 AQP1 ALOX5AP ADAMTS4 PLVAP RGS16 PTAFR DHX40 MRC1 TGFBR2 JAM2 SLCO2B1 HEPHL1 MTRF1 HPSE ICE2 UPK1B TGFBI TAGLN REPS2 SFXN3 TM6SF1 ACSS2 IRF1 ETS2 OSGEPL1 RNF141 ID3 TNS3 F3 KDR RASGEF1B FMO2 CD84 CD109 MMP2 RPP40 SOWAHC CD52 SYCP3 RBP1 AOAH IRF4 CYBA H1-2 CXCR4 FAM20C PTCD3 ACVR1B CPT1B ELN PAMR1 GLDC ADIG SBNO2 LPAR1 EXOG DSEL AEBP1 ADM LMO2 CAPG EFHD2 CD14 RPL30 MAP9 HAS2 ELOVL6 DES SYK TRIM69 MNDA H3-3B EVI2A CD48 S100A8 PLTP CCL5 ARHGDIB IL33 SCIN GPC3 BET1 CXCL10 CYTH4 FMOD CCL7 KLF2 IL15RA FOLH1 TFR2 MSMO1 CLEC6A TAGLN2 DCN PHLDB2 C1QC CENPU OLFML2B LYVE1 ABCA6 COL6A5 CCR5 SELE CYTIP C5AR1 PRKCG OPTC MEF2C FOSL1 CD86 TMEM126B RCN3 HMGN5 ORC4 TSEN15 SLC11A1 SLC38A5 POLR3G PRKRA FBXO36 PDGFD CD9 DNM1 SLC9A9 TNXB PCDH18 FAM13A RGS18 UGT3A2 GPNMB GPRC5A CEBPD AARD SPRY2 MARCKSL1 UBD PLXNB2 AASS CRISP1 SPACA1 CCK CFH GADD45G SF3B6 SORBS3 TSC22D2 ENPP3 APLNR KCNN4 SLC15A3 ACOT4 ITGBL1 NRIP1 RGS10 EPS8 IL2RG SPOCK2 OGN JUNB EGR1 NIPSNAP1 PTGES BACH1 SLC25A25 OLR1 DPP4 NAV3 DZIP3 PPCS RASSF2 PLEKHO2 PABPC1L PTGS2 SNCA PRCP RGS5 GPM6B CD79B LIMA1 SFRP4 MMP14 JCHAIN CLEC7A GALNT15 RNF125 GCNT2 SEMA6A EID3 RFC4 PGM1 DPEP1 ECM1 ITGB2 SIK1 LRATD1 ITGAM GBGT1 CPEB2 ST6GALNAC5 FHL5 HBEGF TM7SF2 CRISP2 SRF RHOU LY6D FADS2 PDGFRA TMEM176A CCL4 LGMN CYSLTR1 MED13L ZNG1A STARD9 ADCY5 NFIL3 FIBIN CHP2 HK2 SCARA3 GPRC5C CCN1 PXDC1 IL36R MYH9 ADGRF5 PTPRC DUSP10 KLF7 TLCD2 SDC3 CORO1A TMSB10 SERPING1 IL6 ERRFI1 CHN1 EEF1AKMT1 TSPAN13 ABCA9 GLRX3 CDH11 CLEC10A INTS6L ADAMTS1 CUZD1 CLIC1 ARL13B CERK NINJ1 NMRK1 S1PR1 VEGFC STING1 NRROS CD83 CAMP ADGRE1 TBXAS1 AVPR1A PLA2G7 NXF3 EDNRB SUCNR1 FOSL2 PDPN TNFAIP3 MYH11 ITPKB NSDHL STAB1 CXCL1 SLC4A7 RBP7 DENND3 MRPS22 TIMP2 NTM PTGER4 MLKL GCLC RNF19B CD53 TREM1 COPS2 RPS13 GBP3 GEM GPC6 ITGA9 RBBP9 ETV3 KMO CD2 CD68 JUND DNAJB4 ARHGAP45 SEMA6B TLR8 LCP2 AHSP FOLR2 CFP UAP1 CD74 NPY1R PDE4B PVR UNC93B1 BAG3 CPA3 TYROBP LSMEM1 KLF4 MYC BGN MUSTN1 CCL8 ENG NRIP2 WNT2B BCAR3 AFF1 FAP NET1 INSIG1 TRIB1 DACT1 GCH1 HAS1 COL6A6 RAB27B TMTC1 ADGRL4 ZNF260 IGFBP6 LILRB4 FAM110C OTOP1 ANPEP DOCK2 MYO1F LGALS9 RNF139 CISH CXCL16 RNASE6 GAS7 SLC29A1 DDAH1 PF4 FCGR2B NOCT PLAU BIRC2 HILPDA CD3G BBS4 MCL1 ARHGAP15 CD79A FDPS ENTPD1 VSIG4 RCAN1 PRTN3 FXYD5 PARP8 SLA CRIP1 SULT1E1 NLRP3 SOX7 SPARCL1 FBLN1 ARHGEF3 PI16 TIMD4 APOLD1 GPR152 ICAM1 GLRB PLXND1 LBR PLD4 TLR3 SEMA7A GFPT2 MYO1G ELMO1 FSTL1 EDN1 KCNJ2 CCL3 LSP1 WDFY4 SERINC5 NR4A1 TLR7 GAS1 C1QA P2RY6 FYN MAFB ECM2 SNAP29 MEOX2 KANK3 RGS7 CHKA GYS2 CALCRL GLIS2 GPM6A CNN3 ARID5B SP100 IDI1 FYB1 PRND PTPN6 PTPN2 PLXNA4 SLC22A5 MAL2 TEK PDK4 OAS2 DDR2 UBALD1 ADGB ARID5A LYN SLC7A2 AKT3 NOTCH3 MGP MAF SLAMF9 FBN1 CRISPLD2 EGR2 NR1D1 ALDH1A2 ZFP36 MATN2 MMP8 FOS TIE1 ADCY7 PLAT FDX1 IL13RA1 SOCS3 PPP1R15A CMTM3 ZFP36L1 MAMSTR ATF3 ARID1A SOAT1 S1PR3 AP1S2 KDM6B LHFPL6 FGF10 ACOD1 CCR2 ARHGAP4 CD248 ABCB4 HNMT DAB2 RHD PGF FN1 ATP10A PTPRB HGF HMOX1 CYP2S1 PI15 CXCL2 ITGA4 FBLN2 WT1 PYHIN1 FRAT2 AHNAK2 RAB20 SMOC2 CD24 SUSD2 SEMA4C RNF149 AGTRAP NAPSA TMEM100 ALOX15 NFAM1 F13A1 ADGRD1 CD37 GPX1 TNC LRRC17 LCP1 ALOX5 CDH5 STMN2 BLNK CD163 TPSB2 CD33 IL1B SLC4A1 INMT ACP1 EGFL7 NNAT TNF NR1I4 NR2F6 SELP SPHK1 MTMR11 ANG LUM ZBTB16 LACTB2 ACKR2 CHRNA5 SLC16A6 LRRC8C IL10RA ANGPTL4 PTX3 HCAR1 C3AR1 FRMD4B PLA2G2D TMEM119 LIPF UPK3B DPEP2 GABRA3 CTSH IL1R1 SH2D4A DUSP8 TM4SF1 WSB1 TAGAP TNFRSF12A NFKBIZ KCNE4 ADD3 SLC38A1 MYOF CYGB NCKAP1L SRXN1 GJA5 PCOLCE CD5L SLC2A10 OSGIN1 NPR1 CLCF1 NDRG1 MILR1 CXCL13 MSLN B3GNT3 SHANK3 CELA1 CD34 PODXL CLDN5 COL3A1 ALAS2 MSR1 LTBP1 MMP19 ARHGAP30 PTPN22 CEACAM1 CLEC4E KRT19 MFAP5 ALB PLEKHO1 CD38 LAMA2 HCAR2 PRRX1 SLIT2 INPP5D TNS1 SCARA5 CCDC125 TRDN TSPAN7 RASIP1 NBL1 IL17RA IER3 CCDC141 ARHGEF37 FLI1 ZBTB10 RTN1 CXCR3 PLAUR IL13RA2 CPE SULT1A1 AGT WASL KLF6 PRG2 NHERF2 FLRT2 GADD45B AXL PTGS1 SH3BGRL3 SEMA4A JUN SELPLG KIAA1217 S100A9 STARD6 SLC22A4 SLC25A12 MPO BANK1 ARL14EP MAMDC2 PTGFR FGL2 INIP PLAAT1 SH3PXD2A RND1 SLCO2A1 TXNRD1 RAPGEF5 CHST1 VASN FNDC1 TMEM229B MS4A4A CILP PDE3A MZB1 LILRA6 FABP9 PROCR LDB2 OSR1 PECAM1

Column: 41598_2019_42485_MOESM3_ESM.xlsx-Table_S5_xlsx-Unnamed_1
Caption: (http://www.informatics.jax.org/downloads/reports/index.html). More detailed information on these homologous genes can be found in Supplementary Dataset **3**  Dataset 2
Genes (1054): VAMP2 SLC30A1 WDHD1 MANEA GP9 COX6B1 ABI3BP FXYD5 JAML GMPPB DNTT N4BP1 RIPK2 TNFRSF13B CACNA1E APOO SATB2 GSTM2 EEF1B2 GINS1 ANK1 TNFAIP2 OXTR PARVB CPM SLC6A4 IFT80 PDGFRB BOLA3 PNMA1 REEP6 PROKR1 OSM H2AC6 VEGFA GEN1 PLCB4 DUSP14 FZD4 SLC25A2 HSPA14 ISCA1 LTB TSR1 IL23A CENPE IRS2 PAICS ACHE SOX4 RHOV ID3 SNCA ATOSA NDUFB4 APLF SLAMF1 TSPO2 PPP1R11 RPA3 COTL1 ITGAD CLEC4D REXO2 SLC6A9 SH3TC1 JCHAIN RGS16 UBAC1 MPST SPATA13 RRP1B ARSB IFNLR1 SPARC PPIC APOC1 PRMT6 CEP76 SPP1 SFXN5 PRRG4 TFB2M ZFP36L2 SPIC MCM6 IFNAR1 CD80 SSX2IP CCL8 ZFPM1 PRG3 RNASE6 EPS8 FBLN5 PLK3 LSP1 EMCN ADAMTS5 BBS10 FMO1 DAPK2 MMRN2 NFAM1 PCOLCE PHETA2 SNRK VOPP1 BLK CD79A MKRN1 IRF2BPL ABCB4 GPR183 METTL15 GATA1 LDB2 CHST3 SPIB P2RX7 DHRS9 BLNK MBD6 CHEK1 KNG1 PLEKHB2 TTK NFKBID RFLNB CDH5 NUDCD1 GLRX3 SCPEP1 TARS3 NLRP3 PRDX3 P2RY10 CD22 CYYR1 PRDM1 HILPDA RHOH NAGK CD2 ARAP2 DNAJA4 SNX15 ADAM19 ABCG4 ZSCAN26 TCTA SRFBP1 RABGGTB SLC25A25 IMPACT SLPI RIN2 BRCA2 B3GNT5 RMND5B C1QTNF12 HEPACAM2 IGLL1 EPX H1-3 LEP RARA ATF3 DEPDC1 VPREB3 GPSM3 CCL3 ZNF431 PDE6D TECPR1 LY6D NANP IKZF3 SLAMF9 GYG1 SPI1 GCNT2 KLK1 DUSP6 CD19 TBC1D2 CD5L PRIM1 GEM ADM RASD1 ISLR OSGIN1 PDK4 STEAP3 LAX1 EXOSC9 XRCC5 OSGIN2 SLC25A39 SLC35D3 OLFML3 RRAGD STARD13 RSPO2 CKAP2 NEIL3 TCEANC KLF1 USP22 H4C11 DPEP2 ARL5C IL1R2 SDC4 FCMR AFF3 CD36 PTP4A1 NKG7 NABP1 CAMP GARIN4 ARHGDIB MMP13 CXCR1 HAUS6 ERMAP ABCB6 CD244 CPOX PTPN23 AKNA H1-0 EPAS1 MALT1 ADGRF5 GPX3 DERL3 FCRLA SLAMF6 MS4A4A AR GPR65 SYMPK CXCL5 ATG4C STIL ICOSLG MTHFD1 MAP3K14 MYH10 HFE IL7R PSTPIP1 RIGI UBE2O DCAF1 ALDH1A1 RASSF4 MIOS NDUFA12 PACC1 SLC43A2 TRIM6 TRMT11 HAT1 EPB41 TXNRD2 SUSD2 VASP H2BC3 SFRP4 MARCO HELLS AZIN1 AURKA STARD10 NFKBIZ TLR2 TMSB10 CEBPB GRK5 RASL11B SH2D3C DDR2 CUL2 UROS IL1RN CLCN3 DPP4 BMP2 CLHC1 SPTA1 BLVRA CXCL10 SPTB FGL2 TLR9 FANCI PGAP1 THEMIS2 PPP2R1B TBC1D8B PDE10A SOWAHC MME CD8A KLF10 CEP70 CXCR2 SRPX2 BTLA PKLR PLEK2 MFSD2B HSH2D NID1 FLT4 DUSP10 BANK1 CHCHD2 IFITM1 POU2AF1 CD274 TSPAN33 STK10 FHL3 PCCB PRR11 UBE2C F2RL2 NHLRC3 GPAM CARD9 CCR5 KIF14 EBF3 APBB3 SERINC1 GLA RYBP MZB1 DUSP2 FGD3 SACK1D COL8A1 GPR171 SPARCL1 IGFBP5 GJA5 AP1S2 CMIP MGST3 CAVIN1 SYCE2 LIX1L MPZL3 STK17B PTPN22 TEK CXCL12 ERVW-1 APOBEC1 PAPPA TJP1 NDRG2 CCNB1 CD3G GAREM1 SLC39A8 P2RY2 TFEC FBXO11 ZFAND2A GPR18 DSCC1 CTLA4 SESN3 NFYB CD86 MIS18BP1 NUFIP2 GTF2E1 ARHGAP12 FN3K ERO1B ERRFI1 GNGT2 ILDR1 CHEK2 IFITM5 UBA6 LPAR6 PF4 ADCY6 RND1 RAD54L ARMCX3 RNF185 RASGEF1B KLRC1 DUSP16 CASTOR1 GYPA CD101 MRC1 NETO2 ATN1 LTBP1 CCR7 METTL4 ITGB7 LIAS GRAMD2B FAM114A1 SCRN3 PLXNA2 CXCR3 LY6S PITRM1 PYHIN1 KLF4 MGP FIGNL1 CDC6 RAI14 NQO1 NARF S100A6 RASGRP3 PRIM2 BHLHE41 TWF2 RAB11FIP1 LILRA5 PRNP CNR2 SH2B2 CKS2 MTBP UROD CCR3 TMEM120A ASPRV1 TMX1 CENPF SELPLG NFIA TIMP3 MRPL18 MBOAT2 CYB561A3 BRI3 CSF3R DLG5 CD226 NIBAN3 LENG9 PI4K2B ADAM8 FAM234A H4C6 ATP1B2 RAD51C CEBPE FOSB ORC5 PEDS1 PROK2 TIGIT FBXO5 ADIPOQ CLEC4E LIF ACSS1 ATP5IF1 LILRA6 TSPAN7 ENTPD1 PAX5 HCAR2 ESAM XCL1 PLIN2 MPL NKIRAS1 ADNP2 PTAFR HSPA1B CIRBP EMP1 CTDSP1 DNAJB4 TRIM23 TK2 TNC KIF2C KCNJ2 CHAC1 ZBTB16 RBMS1 SLC9A7 PILRA SH2D4A MYO1E PBK HEXIM1 CD300E FSTL1 CCDC126 PTMS PPP1R18 ABCC9 FMNL1 STAP1 SHCBP1 CRISPLD2 FBLIM1 CKAP4 STK38L KNTC1 ANKRD33B NCKAP1 LAMTOR4 FBRS RAD51AP1 RFX5 FASTKD2 NR1D1 CCR6 RPS28 TXNIP FHDC1 FES IL10 NT5C3A TREML4 PGAM1 SNX30 POLA1 DCUN1D5 SOX6 CXCL2 PIK3R5 DAB2 PXYLP1 KMO IGFBP3 TIPIN ZBTB10 RAB20 ACKR5 LEF1 EPCAM TNF S100A4 TNFAIP3 CYP11A1 FAM220A NRROS MIDEAS LAT STEAP4 SLC31A2 PDE7A RPAP3 COL14A1 CIITA CSF1 ICOS TMEM97 PLVAP TENT5C ORC1 LTB4R ALAS2 HEMGN DCN NCAPG GPCPD1 PLPP1 TAL2 FGFR2 PLA2G7 GREM1 R3HDM2 PLS1 G0S2 SLC16A1 CDH2 RRAS2 ATP1A3 ARHGAP29 SELP GRAP PMAIP1 SLC25A21 PIGQ CXCL13 DDIT3 TMEM71 SAMD4B SCD IGFBP7 TLCD4 WDFY4 SNTB2 COBLL1 FN3KRP CDK13 IL33R PLA2G4C BEX4 TRAF1 HAGH SNTB1 TREML2 CLCN7 CXCL14 RAG1 PDCD5 PDZK1IP1 KDR SERPING1 OSMR ANKRD22 PLCXD2 TIE1 GDPD3 SLC16A6 RCSD1 ASPN TAGAP HTRA1 CDH11 LIPG TRPM2 SLAMF7 ABLIM1 CLEC2D SERPINH1 DRAP1 TM4SF1 SP140 COPS9 ANGPTL4 SGPL1 RPS13 NFKBIE LOX IL2RG TAC1 SNAPC1 H3C4 ORC2 CD300LD CLU STK11IP PCMTD1 AREG KNL1 BIRC3 HIPK2 KCNJ8 DDIAS PGS1 CENPI MAFF FOXO1 NFIB ALOX12 ALKBH8 IGFBP4 EGFL7 ADD2 RHOJ PKHD1L1 HERC1 PTPRB ENDOD1 CD72 CHAC2 IRF5 MED7 PDIA2 TUBB1 CSTB TUBB2B CD38 SLC15A3 SLC2A6 CCL7 C5AR1 SLC26A7 TXNDC5 EGR2 SLC14A1 RIDA GAS6 TRIB2 RIN3 TLE5 CDCA3 LST1 GADD45B AMMECR1 NUDCD2 PSMB4 CLN8 MTX2 NR4A1 CLDN5 DHFR VCAN JUP RBPMS2 RALGPS2 ZFAND3 ABCC3 RHOU CDCA8 NR2F6 SEMA4D RHOC TGFB3 PODXL POR OAS2 PVR C5AR2 IBSP ATAD5 GJA1 APH1B EGR1 RFT1 MVB12B CALD1 NDUFAF7 MAGOH KIF18A WDR55 CDK1 NFKBIA NUP133 MFAP3L PDLIM2 RGS5 ZNF318 POLE2 TFR2 SEC14L2 CLDN1 NUSAP1 COQ8A FGR GIMAP4 ADH1A APOOL STAB2 OTUD1 S100A11 RFC4 GDF3 SLC12A2 CXCR5 IRF4 SERPINE2 ZFP36L1 ITPKC EIF2AK3 TLR6 TSC22D3 ZC3H12C THAP6 MICOS10 LRRC25 CD3E CMBL HCK TGFBI FPR1 LRRC39 GP5 CD52 TSPAN8 DHX36 GTF3C3 IRAK3 PLK2 ART4 ALPL TREML1 ARRDC4 CCL24 ZNG1A GP1BA CLP1 TXNDC16 PDE5A ALDH1A2 XK NXPE2 S1PR1 RASSF2 FANCB EBI3 CD300LF RSAD2 PDGFC HMBS PER1 ST8SIA1 IL36G SIAE PPBP ARHGEF3 BMF RHD FURIN GPSM2 H2BC1 PLEKHH2 PDE3A FAM43A CCNB2 ARPC3 RASGRP4 ESCO2 ACTA2 PALM CTSG F11R SPIRE1 KLHDC2 BCL6 MS4A3 TICRR ADCK1 KCNJ14 SLC38A5 SLC24A5 GEMIN6 JUN CCL5 DGKE CD163 SNX20 CDC42BPA ARRB2 ARL5B CYP51A1 BCL3 RPS15 GIMAP6 BPGM CST7 STAT4 ETS2 AASDHPPT CAV1 HAVCR1 IL5RA SLC25A33 ATM CLSPN MLLT3 CD69 IL10RA KYNU DNAH12 H1-2 IL13RA1 TAF5 PSMD7 CENPL BGN ABTB2 HERPUD1 PPAT MMS22L FAS MMRN1 PHF6 PSMD6 POSTN KRT86 PRXL2A CCNE1 EIF3K CCRL2 WDR76 ZC3H12A CD300A GFRA1 CTSS COL1A2 ABCG2 PRR5L PTGS2 MNS1 FUNDC2 MS4A1 PMS2 NCAPG2 LACTB2 POLQ CIART UBE2L6 IRAG1 SLC25A38 EGLN3 CSF2RA RASGRP1 CCR1 PFKM ACOD1 VSIG4 PARVA INHBA CHRDL1 GAB2 PPP1R10 HACE1 HASPIN KCNJ5 CRTC2 ATG4A ARMC1 BST1 CCDC12 CD83 ATP7B ACP1 IPO11 ASPM NADK2 TNS2 HLX SMPDL3B FTSJ3 CLMP ALMS1 HMMR TMTC3 BIRC5 PLA2G2D GSTM5 UHRF2 NDUFC2 SLC10A3 CENPP GPC4 IER5 COL1A1 SLC7A5 RGS12 COX11 ARRDC3 METAP2 LBH DUSP4 ADAMTS2 ALOX5AP FAM110C SLC40A1 ASNS TIMD4 VAT1 TRPC6 EMP2 BRD4 ST7 ATP5MC1 PPM1L LEPR FCRL1 TMEM229B GPX8 SLC22A4 COL6A1 RBM47 ZC3H12D ITPRIPL2 TSTD2 ATP2B4 UQCR11 WIF1 MRPL50 PDXK DNAJC10 GYPC ANXA2 AQP1 EBF1 DPEP1 GUCY1B1 CSF2RB ACKR1 MAP3K8 SMC2 XKRX APOC2 POLG2 PRDX2 S100A1 CD300LG SLC35E2B BICRA PHF21A GZMB LYNX1 RNF122 CAVIN2 ADAM30 ATP6V0D2 ADK ETV3 NDUFS1 SLC37A2 KIF11 NEK6 TARM1 RRM2B RHAG MGAT4A FABP4 EPHX1 UBE2W TFRC CLCA1 TSPAN15 CR2 MRPS21 ABCB10 MAD2L1 CCT8 ST6GAL1 MTFR1 AMN1 LGALS3 NOD2 CACNA1I TRIM10 MTIF2 MYCT1 FECH CCNDBP1 TEX30 PIK3IP1 IL6 UBE2H KLF2

Column: 41598_2019_42485_MOESM3_ESM.xlsx-Table_S5_xlsx-Unnamed_2
Caption: (http://www.informatics.jax.org/downloads/reports/index.html). More detailed information on these homologous genes can be found in Supplementary Dataset **3**  Dataset 2
Genes (952): GAS6 KLF9 ARFGAP2 MPC1 BNIP3L CXCL14 SOD1 SLC25A20 ADRB3 AKR1B1 SLC25A4 ETFDH MT-ND4 PPT1 CD9 MSMO1 IGFBP6 POLR2F HNRNPAB PPP2R5A GYS2 UBB RPL11 PSME1 HNRNPF RPL8 NFIB SMIM12 ALB RPS10 SDCBP RPL28 CD151 SLIT3 SELENOP TAGLN HSPD1 FBLIM1 RPL41 NDUFS4 TXN2 MAN2B1 EIF5B PLN RPS5 LGALS1 PGM5 MAP1LC3B SLC25A17 MT-CYB PLEKHA1 ELOB SREBF1 NMT1 ACACA RPS2 COX7A2L P4HA1 RPS19 RPL22 FABP5 PDLIM3 MAFK TMEM59 VAT1 SCD ASB2 FIS1 RAB11FIP3 PDHB TMED2 DAB2 ALOX15 TUBA1C ICAM1 VAMP3 LTBP1 NDUFB5 RPS3A PSMA3 RPL19 C1QBP CTSD MDH2 PC MRFAP1 RPL6 MYL6 RPLP0 PGAM1 JUN SOD3 RGCC RPL24 PDIA4 DDX3X NDUFA5 ID3 PCK1 YBX1 ATP5F1D ODC1 HNRNPU CYB5A ADARB1 TAF10 COX4I1 PXN RPL9 CSPG4 MPRIP S100B ANXA2 COX5B RPS15 CS CCND1 ADCY6 NDUFS8 PMP22 ANAPC4 CD59 PSMB4 HADHB CAPNS1 RPS8 GDE1 ACE SH3KBP1 JTB HSPH1 CX3CL1 THRSP BTF3L4 GRIFIN ZFP36L1 ID2 S100A10 FOS GUCY1B1 TRIOBP SLC22A3 CLUH SLC22A2 ADH1A MAP1LC3A COX8A RPL18 MRPL11 TCTA ACLY FABP6 PTGIS NEDD4 TALDO1 MGLL EIF3B RAB12 TUBA1A HSD17B4 AKR7A2 LTA4H NUCB1 AHCY G0S2 FABP4 PLLP SNCG CLU THRA HNRNPA2B1 GSTM2 DCN SERPINE1 GUCY1A1 RPS11 ANXA1 RPL31 ARF6 SERPINE2 ANAPC5 ACTA1 TOMM20 IDH1 PTOV1 ACY1 CALM2 SLC19A1 ALAS2 VPS29 CHURC1 RAB6A NPR2 TNFRSF11B GDI1 EIF4E2 HK2 ALDH2 TRAF3IP2 FASN PRDX1 CAT PYGM MRGPRF DYNLRB1 HIP1 ACTB ARPC1B CCND2 RPS4X MMP14 ENO1 COL3A1 LOX GPX4 COMP ITGA8 TGFB1 PER2 CTBS GSTA1 RPS15A PTP4A2 GPD1 PSMB5 CRYAB INPP5D HSPB2 SNRPD3 HSP90B1 ZFP36 LBH GABARAP RHOB SERPING1 MT-CO1 NDUFS7 UBA52 CTBP1 UNC50 MT-ATP6 AGT LAMP1 FMO1 PXMP2 PAM ACTC1 CAPN2 CYP4B1 NNAT RPS18 TBXA2R ATP9B CDC42 TIMM17A PCYT2 GPX7 EEF2 ACADS MYL12A APMAP RPLP2 LIPE YWHAH NRN1 APP TECR FZD1 LPL RPL10 ALDH6A1 PEA15 UCHL1 TPT1 ARF1 POSTN NFKBIA COX4I2 RPS6 NDRG2 MT-ND1 DNPEP RPL27A PSMC3 NDUFB3 CAPN1 CRISPLD2 BAG6 LIF CFD CAPZA2 MAPK3 ENPP2 LXN PDLIM5 TSPO GNB2 LARP1B SLC2A4 TIMM23 G6PD COL4A5 DDX39A CRYAA DARS1 UBXN1 AIFM2 CNN3 PKIA NUDT4 MRPL23 SEC61B SCN1B SERINC3 TNS1 TIMP1 ITGB1 CSDE1 CUTA DCAF6 FAU SPARC RPL23 GNAS HR SERINC1 CYP2E1 TPM1 SIK2 HADHA PHLDB1 COL1A1 DGAT1 MYL12B ITGA1 GPX3 MYCBP2 PSMB1 ACAT1 CTSS RPL30 RPS27L SELENOW TCN2 JUNB DAPK3 PITPNB PAICS GSTO1 CFB ALDOA PIM3 SLC25A5 BTG1 VPS4A NPTN S100A4 MDH1 TOMM6 ARF4 NXF1 ATP1A2 PKM PITX3 NDUFA6 FOXN3 RAP1B MT1A GPD2 TXNRD1 TKT ATP1B1 COL5A1 CKB CITED2 HSP90AA1 OMD ITM2B HSPA1A ALAS1 TJP1 RNASE4 VCAM1 ALDH7A1 GRPEL1 ME1 MIF FN1 PYGB PPP2CA TRAP1 HSD17B12 CNN1 CLTC AEBP1 SLC16A1 GAS7 TMSB10 SCGB1C1 CHN2 RPL36 ATP5MC1 ARHGAP1 AK3 MGST3 ACTG2 RPS23 RPL18A BCKDHB RBP4 RPL26 PRKAR2B TPM2 FAM234A BMP6 INSIG1 ATP1B3 BGN SH3GL1 PROS1 MAZ HSPB1 ENTPD2 ATP5F1B ATP5F1E NDUFB11 PDIA3 SRPX LDHB TOM1L2 NDUFA9 FZD2 ACOX1 APOE TIMP3 UBE2J2 FSTL1 C1R SERPINH1 LOXL1 CALM1 GNAI2 B2M GNAO1 NOTCH3 MMP2 LBP DTD1 PGAP2 DYNLL1 MDFIC SPOCK2 ATP5F1C NPY RPS14 FRMD6 GPX1 TUFM TPRG1L RPL5 GLOD4 ECE1 COPZ1 PICALM RPL21 RPL39 PTGS1 PRKCD CPT1A MT2A PABPC4 PRNP TSPAN3 ST3GAL5 ACO1 PTGS2 COL15A1 FBLN5 CHKB RPN2 RPL27 EIF3D FKBP2 GPC1 DYNC1H1 PF4 RPL17 CD36 RHEB HIGD2A TLE5 CST3 TLN1 DNAJA1 CASQ2 NEXN FMOD DDX50 NPHP1 COX5A H1-0 METAP2 ATP5PD VEZF1 MECR PLIN2 LAMB2 PDP2 RAB11FIP5 PRDX2 PDK2 PFKL ETFA SLC25A1 TMEM79 MT-CO3 ACAA2 PTPN21 DDT JUP PTMA PLPP1 RPL4 NAT2 ACSL5 ALPL GDA FTH1 NDUFB6 NDUFC1 NDUFV2 ASPG FGFR1 CXXC5 PCCA SPP1 JPH2 PRMT1 DNAJB1 NDUFC2 ACTA2 UCP2 PSAP UBR5 MT-CO2 CSRP1 MFGE8 SLC12A7 MT-ND5 RASL11B VMP1 RHOC CTSB SLC25A51 RPS3 PECAM1 YWHAG NFIX TMBIM6 SOD2 ERRFI1 SND1 MYH11 FOXS1 EIF4H HIKESHI TF CCNG1 EIF4A2 CRTAP SLC13A2 RACK1 GPC3 DECR1 CPE TMSB4X PSMC1 HUWE1 ECI1 HBA1 CAVIN3 SNRPN DCTN1 PDIA6 CAMLG TMEM47 SLC4A4 YBX3 COA5 TNS3 RPL29 NME2 NUTF2 BUD31 NCKAP1 ACACB VDAC1 HSPE1 DUSP1 PYGL PHB1 PLA2G4A RARA CRP ZFAND6 PDK4 EIF4EBP1 VIM MYL6B CRABP2 BLMH APLP2 DECR2 SCAMP2 ATP6V0C HSPA5 ABHD14B LGALS3BP PDYN CIAO2B PCOLCE MYL9 RPS17 NRAS LYVE1 GNS USE1 FAT1 PITPNA GRB14 CALD1 MYBPC2 EEF1A1 LDHA RPS27A CYC1 PMEPA1 IMPA2 AIFM1 RABGGTB CSAD IDH2 NDUFS5 FH MT-ND2 COXFA4 DDR1 DES SDHA SCHIP1 AQP7 FLOT2 ADGRL1 UQCR11 GMPR RPL35 GYG1 INF2 COL1A2 RPL14 C4B RPL36AL PEX19 FKBP11 RPL7A YWHAB TIMP2 SEC62 C1S CACNA2D1 SPEG RPS21 NPR1 HSPB6 RAB10 UQCRC2 TUBB FUCA1 PAWR SH2B2 PPP1CC P2RX1 CYCS EFEMP1 CRIP2 NDUFA8 PTMS ATP5PB DAD1 PLS3 MVP NR4A1 F2R SDC4 ALAD PLOD2 ECH1 APRT EIF4G2 CSNK2B HIBADH PJA2 NDUFA3 GOLGA2 ERP29 FCGRT AP2M1 ITGA7 ARL4A ATP5MC2 PDLIM1 NDRG4 AQP1 PFN1 RBPMS GRIP2 IDH3G SVIL CYB5R3 GSTP1 TPI1 NDUFB4 NEK7 SRGN STS RAF1 URGCP GNG5 CIDEA PSMA2 HBB NDUFAB1 NBL1 NACA GRB10 RPS25 NATD1 C1QB WFDC1 GNAI3 NNT SMARCD2 SLC27A1 RABAC1 SLC37A4 ACVRL1 ATP5PF SPARCL1 QDPR NDUFB9 HMGCS2 MED25 PSMD2 CTSC PFKP CBX1 PTTG1IP RPS16 CPQ TGFB3 XDH ANXA5 ACADM ATP5F1A C5AR1 TST ACADVL NUCLEOLIN RRAD PLAAT3 NDUFB8 LGALS3 FABP3 PEX6 SLC25A3 HDLBP NDUFV3 RPSA CALR HES1 PIP4P1 OAT HSPA8 RBBP7 CSRP2 RPS9 CCN1 H3-3B CD81 CPT1B CFL1 NINJ1 PTK2 CDO1 RPS12 PPIF ACTN4 SFXN3 LMNA HSPA1B KCTD13 MOGS IFITM3 PSMD11 NDUFB10 EGR1 DDRGK1 CD200 RPL37 CMC2 EEF1G COX6A1 KANK2 MYLK2 CORO7 CKM AKR1A1 AHNAK HSPA9 PGK1 DLAT PSMB2 CD63 CNBP ST13 ECHS1 EPHX1 POMP CPT2 CDC37 UBE2G2 BTG2 KCNJ8 PRKAR1B ACSL1 SPTAN1 GAPDH TUBA1B GALT STK10 P4HB CD74 TSPAN17 RPS29 ATP2A2 GLUL ATP6V1F NDUFB2 AOC3 RPS26 HPRT1 ACTG1 GJA1 IQSEC1 ARAF SLC27A2 HRAS KLF6 CEBPB IRF3 ELN MGP DBI PDHA1 YWHAZ GJA5 OAZ1 UQCRFS1 UCP1 FXYD1 DNAJB5 BEX3 LAMC1 SULT1A1 RPL15 LTBP2 COX7B CAV1 TENT4A IGF2R RHOA DUSP6 BECN1 ATP5PO HMGCS1 PRDX3 NRP1 GAA PLA2G2A PHB2 EMD PSMA7 YWHAE TRAPPC1 RCN3 SPINT2 MORF4L2 RPS7 TMEM205 HMGCL CANX MTCH2 GNG10 MYADM PTP4A1 LUM PSMA6 BSG SLC6A6 RAB11B FMC1 LRRC59 PPIB NTF3 PPP1CB CABIN1 RPL12 PSMA4 GRN LAMP2 HSP90AB1 PPIA CTDSP1 MGST1 SSR3 ADGRL2 FLOT1 COX7A2 DAPK2 ACADL GSTM5 PCNA DLST COL5A2 TSC22D1 UBC TMA7 HNRNPK AUH XPNPEP1 EEF2K RPL13A RPL10A SUCLG1 TXNIP CALU ACAT2 ANXA6 CTSL PLOD3 PPARG CPZ

Column: 41598_2019_42485_MOESM3_ESM.xlsx-Table_S5_xlsx-Unnamed_3
Caption: (http://www.informatics.jax.org/downloads/reports/index.html). More detailed information on these homologous genes can be found in Supplementary Dataset **3**  Dataset 2
Genes (613): AP1S3 TMEM74 SHF PACRGL BEND6 MYO7B TFE3 SPDEF TAF1D UBE2T SACM1L ZSCAN29 CTXN3 LRRCC1 CPEB2 IRS2 TNR BBS5 IER2 SCRT1 TIMM9 INPP5J SLC31A1 CCDC117 TAF4 TAF1B HSPA1B TBC1D23 TMEM255A TENT2 TPP2 TOB2 IFIT3 HAUS6 PIP5K1C KATNA1 DENND4C CHCHD7 CENPC UBE3A ENO1 ALG6 TAF5 ST6GAL2 WDR64 NIT2 ADAMTS18 CRABP2 ATP2A1 CIBAR1 BCL6 SLC39A2 HSPA1A TSTD2 ANKRD34B ETFRF1 EML2 SMARCC2 PGAP1 NETO2 SNPH KRTAP3-1 CD74 NUDT3 ZMAT1 KAZALD1 GABPA RSRP1 MEI4 CALR RAB30 MEX3B TTC14 FAM187B FILIP1L RPS6KA5 ELF4 OVGP1 CHST9 STRADB SNAP23 LPL PHLDB2 CACNB2 OXT CSNK1G3 CDKN1A ANKRD49 CNPY1 CNNM1 PTPRN FOSL2 CAAP1 GNAI2 SLC4A5 GADD45A EPN1 ATP1A3 CDC23 NUP58 AQP1 TET3 TENT5A MYL1 NFIL3 RIF1 NFIC IDI1 SOSTDC1 TTC9C SPIN4 SCHIP1 C1QB MKRN3 TRA INPP1 FBXO30 CEP290 COL19A1 AZGP1 PDSS1 AASDHPPT TSC22D2 PLIN4 PHF6 GORAB ZC3H12C SCAF1 RUSC2 DUSP6 RGS2 SPAG9 SLC17A6 PWWP3B CD52 CD24 PRKAA1 ZXDB ARF4 SLC38A5 CPSF6 SCN1B FUBP3 ARHGAP21 LDB1 PHYHIP MAP4K5 MRTFA SKI ARL6IP6 C4B DLEU7 TMEM151A GRK2 SLC25A23 NKRF MERTK SLC5A1 ASB5 DLGAP3 CLDN11 PDE12 SORBS3 B3GALT2 CLK1 MPEG1 RPGR CXCL13 MMP17 ZSWIM6 ITGB2 LRRTM4 CCNG2 TNS1 SERTAD4 ZIC3 TNNT3 CALML4 PPP1R3C PEX14 THEM6 MYO18A TRIM59 SF3A2 ANXA11 MPP2 MAP10 LCE3B TRIM62 DIXDC1 PPL BRD2 AGT KLF10 SEMA6B TUBB4A FBF1 RFC3 EHBP1L1 ECE1 GRIFIN PHLDA1 PPIL6 CKM CDH1 IFIT1 RNF138 USP18 RASSF9 SP3 LIN9 KLHL42 WNT16 GMFB PLGRKT FAM163B ARL5A DBT ENPEP THBD HS3ST5 PSMD10 TRIM32 SYT16 TRHDE PLA2G4A HIPK3 GRIN1 ACSF2 MAPRE3 NCKAP5 INSYN2B ANO3 LY6S CSTF3 PIGA SLC24A3 CAPRIN2 C1QC SNAPC1 GOLGA7B NXPE4 PPWD1 ZFP62 BHLHA15 GPR137 IQUB CRNKL1 CDKN2AIP TLL1 PODXL2 ACTA1 MARVELD2 ACKR3 INTS10 UPK1A SLC25A24 STRAP CD2AP PTMS ZMIZ2 PARP8 FAP ICA1L GRM4 P2RY12 CSF3R SLC17A7 FAM53B ATG9A SLC7A5 KCNE2 RAI2 B3GALT1 CD68 MAPK15 CCDC50 INTS2 GUF1 CHSY1 FOLR1 LCOR NRROS ATR CLIC6 STAC2 SLC40A1 SIRT1 SLC16A6 ADAMTS20 LCE1B DSE DCTN1 H2AC25 DYRK1A OTX2 PNN ZFYVE16 ALPK3 CALY PDE4D CYP51A1 KDM1B SYCP3 MAX SYP CLDN2 DNAJB14 PYGO1 CTSE XKR6 FREM1 LRRTM2 MOSPD2 OTUD4 MAPK1IP1L HARS2 RSPH10B CTBS SELENOW ZDHHC20 APTX USP9X ELFN2 NR4A2 CLDN5 POLR2A SOBP GUCA2A RPH3A GCA MAGEF1 CRY1 DEPDC7 ABI3BP CLIP3 ZCCHC10 DLG4 GPR84 NR1D2 SNCB TESK2 LTBP3 PALM2AKAP2 CLEC7A RND3 ASGR1 SRSF7 QSER1 DRD2 PPP1R14C CTH PRR12 H2BC21 CLPX CD38 CYFIP2 RANBP6 OGN NEUROD6 MEDAG MRS2 CEP170B MAZ PPIP5K2 LGALS2 CASP8AP2 TOMM6 SAMD12 JUP CASQ1 TNNC2 MT3 RNFT1 ZIK1 SCRT2 CXCR4 HMCN1 SLC47A1 LRIF1 DYRK1B KANTR DUSP4 TASP1 ARL8A YTHDC2 CCNE2 TRPC1 MORC3 TWF1 SMARCA1 CTSD FXYD1 TFRC FNBP4 NADK2 YTHDF3 MCM4 HMGCS2 WIF1 AGFG1 PXDN VSTM2A G2E3 EZH2 FOLH1 RARA GPR162 HLTF RPRML AHDC1 TGDS MOXD1 NINL COX7C TMEM263 AP2A1 ANKRD37 KCTD6 FNIP1 APBA2 TAF7 TAS1R1 NELL2 LYSMD3 C3 SLC38A1 GPR158 MINK1 LCN2 RNF208 C1QA NT5DC1 MLF2 DTX3 GFAP CAPN7 GPX8 PDXP KCNN3 FAM135A PCDH8 ASCL1 DNAJC24 CCDC3 MYL11 KCTD4 IL22 PCGF6 VEGFC SWSAP1 HBS1L GIPC2 ZFAND4 COQ10B COL8A2 KCNJ13 SSC5D LGALS3 ENPP2 CBLN4 TFEB NWD1 HPS5 ZNF418 PSMA1 MIS18A DCAF17 CENPL LUM WDR3 TET2 HTR2C ACSL4 RNPC3 ABCA2 THOC1 VGF PLSCR2 CHUK ABRACL ATXN3 SPEN OLFM4 PLAAT1 SSC4D MS4A15 LAMP5 MTRF1L SRSF12 LIN54 CSDC2 SMTN FOS POLN ZFP2 PROX1 MATN2 ZWILCH UBL7 LATS1 FKBP8 ISG20L2 TOP2B LIN7C BRWD3 MYOT MDFIC H4C2 SKP2 GNL2 LRATD2 OFD1 CYBA ABCB7 CUL4B SLC16A12 PYM1 RSBN1 SLC25A16 NPAS4 MTERF4 TOX3 KBTBD8 PALM MYH1 POGLUT2 UBALD1 UFL1 MYNN DUSP1 ZFP37 ENKUR CIC PER1 SLC33A2 ATP11C FCHO2 KATNBL1 REPS2 RBM15 PLVAP IGSF8 SRSF10 ARHGDIA CERKL CPEB1 ACTN3 GPRIN3 VSTM4 CDKN1B SHANK3 PADI2 HIBCH HAS1 LTBR ERI2 NTF3 UHRF2 CD19 NR4A1 SYCP1 PCSK1N APLP1 TAFA2 SERPIND1 NUDT12 AHCTF1 F8A1 MARK2 WBP2 RBM3 PRPF39 DIMT1 SERINC5 LRIG2 AGO2 CRH JADE3 PPP4R4 CEP70 ATG16L2 CLEC3B TYROBP KLC2 ARHGEF9 RBM12 F5 DAO DR1 ATP1B2 GNA11 KBTBD7 ZSCAN21 TMCC2 JUNB FLYWCH1 PDE7A CFAP69 ACTL6A AHSP ALG13 RBM39 USP38 ZMYM1 ZFAND1 ZBTB16 MID2 HYPK SLC18A2 TLE5 GMPR2 SLPI
